Paper: PMC10172598
Gene lists read by software from the paper's tables and supplementary files (Rummagene). Names were converted to human gene symbols, whatever the organism studied; row order is not kept.

Column: Table1.docx-1-Drug_Metabolizing_Enzymes
Caption: Click here for additional data file
Genes (7): CYP1A2, CYP2B6, CYP2C8, CYP2C9, CYP2D6, CYP3A4, UGT1A1

Column: Table1.docx-1-Inflammatory_Markers
Caption: Click here for additional data file
Genes (5): CCL2, CRP, CXCL10, IL10, IL6

Column: Table1.docx-2-Gene_Symbol
Caption: Click here for additional data file
Genes (19): ABCB1, ABCC1, ABCC2, ABCC4, ABCG2, CCL2, CRP, CXCL10, CYP1A2, CYP2B6, CYP2C8, CYP2D6, CYP3A4, GAPDH, IL10, IL6, PPIB, TNF, UGT1A1

Column: Table1.docx-3-Drug_Metabolizing_Enzymes
Caption: Click here for additional data file
Genes (7): CYP1A2, CYP2B6, CYP2C19, CYP2C8, CYP2C9, CYP2D6, CYP3A4
